Gene lists read by software from the paper's tables and supplementary files (Rummagene). Names were converted to human gene symbols, whatever the organism studied; row order is not kept.

Genes (77): CHAF1B, EGR2, BCL6B, EPHB4, RDH10, BAD, FGFR3, FLT3, CBX4, HELLS, BAZ1B, CAND2, BRWD1, BAZ2B, LMLN, EPAS1, CDKN2A, ERBB4, KATNA1, CDH1, BAG3, ESR1, NLGN1, DPF1, BRSK2, CALCOCO1, GLI3, E4F1, ATP8B3, CNR1, CACNA1B, CCNG1, CBFA2T2, ELANE, ATP6V0A1, CRH, ITPKA, NRCAM, EIF2AK4, ASF1B, CD34, HRAS, ATP5IF1, PBRM1, GNPTAB, CAMK2A, COPS5, BMP7, BRD4, BANP, EOMES, FLNA, CHD1L, CERK, ATG7, ATP2B4, CHST2, HINFP, BRAF, CASZ1, COMT, GZF1, DMRTA1, CHN1, P2RY1, CIB1, ID4, C5, ERRFI1, ATXN1L, CDKL1, ATP5MF, CITED1, ERCC2, FGD4, ETV5, CCNF
Column: cb500018s_si_002.xls-Supplemental_Table_4-Unnamed_32
Caption: cb500018s_si_002.xls

Genes (79): CBFA2T2, HUS1, NCBP3, CCNO, CRK, CDT1, GK5, EGR3, CBX1, ATP6V0B, ESRRA, ASH2L, ERBB4, CERK, ATP5MF, CAMK2A, ATXN1L, EIF2AK1, GTF2H1, CCNF, COQ3, CCT3, ESR1, PHF13, ATP8B2, BAZ2B, BRF2, BATF3, LEF1, CDC42, GRB10, MAD1L1, E2F1, CFTR, CPEB1, BCL6B, ATP6V0A1, BRSK2, CCNG1, CBX4, NUP42, FGF19, DPF1, HSPA8, ERCC2, ERCC3, ELL, FOXL2, C2orf81, FOXC1, CHD2, CPT1A, CACYBP, CHD5, COPS5, HES2, CHPT1, CHD1L, HAT1, CDKN2A, CITED1, CD34, EIF3E, BANP, BCO1, EPAS1, CHST8, CIB1, KCNH8, CDKL1, CASZ1, ATXN3, CIRBP, BMP6, P2RY1, PAFAH1B1, FLT3, ROR2, BOC
Column: cb500018s_si_002.xls-Supplemental_Table_4-Unnamed_33
Caption: cb500018s_si_002.xls

Genes (78): BAZ1B, CDKN2A, PACS1, CCT4, BRSK2, GTF2H1, CPSF6, CALCOCO1, CDH1, EIF2AK4, ATXN3, HRAS, CD47, CBX1, CCNG1, EZH2, PICK1, CPT1A, CBX4, CLTC, MAPRE1, ERRFI1, LINGO1, HDAC1, CACYBP, E4F1, CSGALNACT1, CD34, EOMES, ATP6V0B, ATP8B3, BMP7, CAMKV, CAND2, ERBB4, AVPR1A, BRF2, CHD5, FOXP1, CLK1, HIC1, ATP8B2, CHAF1B, CDK2AP1, BATF3, CRH, MAPK1, PAFAH1B1, CHPT1, CCNYL1, CFTR, PHF8, BAD, ASXL1, BMP6, CBFA2T2, ETNK2, KDR, BRWD1, ERCC6, RSPO3, ERCC3, GAS1, BRAF, FGFR3, ERCC2, CTHRC1, BCL6B, BTBD1, IGF1R, GZF1, FOXJ3, ESRRB, ELANE, CACNA1B, ID4, CITED1, E2F1
Column: cb500018s_si_002.xls-Supplemental_Table_4-Unnamed_34
Caption: cb500018s_si_002.xls

Genes (76): PICK1, CHD5, CBX4, MAPRE2, FASTKD5, GUCY2D, BAZ2B, CDC42, INPP5K, EBF4, AZIN1, FBXO43, CRHR1, CLK1, BMP6, BRWD1, BRSK2, BANP, CNIH2, ENPP1, CBX1, DACH2, PRMT5, CACNA1B, ETV5, CAND2, CDKL1, ATAD2, ERCC3, FOXP2, FLT3, FOXL2, CSGALNACT1, HUS1, C5, CDK2AP1, E4F1, ERCC2, CD276, CYP26B1, AVPR1A, CAMK2A, CDKN2A, HAT1, SALL4, CALCOCO1, EIF3E, IRAK2, ERCC6, COPS5, ATP8B3, BRD4, CLTC, CAPRIN1, EPAS1, KSR1, CHAF1B, HINFP, ATXN1L, BMP7, ESR1, CD55, GAS2L3, CCT3, HDAC4, MAPK9, COMT, CHD1L, C2orf81, CFTR, BAZ1B, CNN2, PLSCR2, MARK2, CCNF, CLK2
Column: cb500018s_si_002.xls-Supplemental_Table_4-Unnamed_35
Caption: cb500018s_si_002.xls

Genes (79): CRK, CCNG1, EOMES, CITED1, CYTH1, HDAC9, BBS5, CASZ1, FOXP1, KDR, GAS7, CAPRIN1, KANK2, CDKN2A, ATPAF2, BRF2, MDFIC, AZIN1, CAMKV, ESRRB, CNIH2, DCP2, ATXN3, CHD2, ELANE, CSGALNACT1, GCHFR, CACNA1D, CAMK2A, ESR1, CHD5, ERBB4, CLK2, BRD4, MEF2C, FGFR3, CCT4, RAC1, PLSCR2, ATXN1L, EBF4, CDH1, CALCOCO1, HRAS, AOPEP, COPS5, CDKL1, PML, CNR1, FOXC1, EGR2, BCO1, EPHA7, ERCC3, CIRBP, ATF1, HDAC1, ESRRA, FZD4, IGF1R, BAD, BMP7, BAZ2B, SATB2, REST, CHST8, CD34, MAK, CBX4, COG3, CRP, CD58, DIDO1, DCAKD, DACH2, MCM6, BATF3, C5, ETV6
Column: cb500018s_si_002.xls-Supplemental_Table_4-Unnamed_36
Caption: cb500018s_si_002.xls

Genes (76): FICD, FUT8, FOXQ1, ERCC2, BLNK, SFRP1, CNR1, ATP5IF1, ESRRA, GPSM2, CD59, CAND2, CLK1, EYA3, ROPN1B, CNTN4, CALCOCO1, ESRRB, GFI1, CDKN2A, ENPP1, EPRS1, CACNA1D, GTF2H1, DMRTA1, BANP, COPS4, FOXJ3, DCAKD, EGR3, HDAC4, EXOC4, CCT3, KSR1, FLNA, DAB2, RNF168, ATXN3, BAZ1B, HSPA8, CD276, COPS5, CSGALNACT1, DICER1, NEDD1, BRF2, RAB26, CAMK2A, MED30, CDH1, EGR2, CIB1, CBFA2T2, CITED1, CDK11A, INPP5B, MYOCD, DCK, NECTIN2, KCNIP3, CDC42, BAD, IPPK, ERBB4, ERCC6, MAP3K1, CHD5, DACH2, BRAF, HELLS, CASZ1, BRWD1, CRK, CPT1A, ATF7IP, CDKL1
Column: cb500018s_si_002.xls-Supplemental_Table_4-Unnamed_37
Caption: cb500018s_si_002.xls

Genes (79): CNTN4, CSGALNACT1, CDK19, CALCB, RAC1, NACA, ESRRB, ESR1, CD34, FOXL2, F11R, CCDC80, CLK1, CDT1, SFRP2, ATG7, INPP5K, BAZ1B, DCTN6, CBFA2T2, CDKN2C, CYP26B1, ERRFI1, HES2, FZD4, RAB6A, GGN, DIAPH1, CAND2, IRAK2, GLI3, ATXN3, HDAC1, MEF2C, FGFR3, CNDP2, SAMM50, C2orf81, GSTA4, LPAR3, BAZ2B, LEF1, ERCC3, CAPRIN1, NUMA1, ELL, BRWD1, CRH, DCK, FLT3, GDF5, CITED1, BANP, DCAKD, DPF1, ID4, BRD4, CBX1, DIXDC1, CCT4, EOMES, BATF3, CLK2, CDH1, DIDO1, CNN2, HDAC9, BLNK, RXRA, CBX4, MAP3K19, BMP6, ETV5, EGR3, AZIN1, CDC42, CRHR1, CDKN2A, COPS5
Column: cb500018s_si_002.xls-Supplemental_Table_4-Unnamed_38
Caption: cb500018s_si_002.xls

Genes (80): MAP4K5, ELL, BRF2, CPT1A, ROPN1B, CDK11A, CAPRIN1, IPPK, ESRRB, CFC1, MAK, DISP1, DIDO1, DLG4, BLVRB, SATB1, BMP6, ERCC6, ESRRA, NUP37, GLI3, CBX4, EPRS1, CCND3, ETV5, CALCOCO1, GSTA4, BATF3, DACH2, CLK2, GUCY2D, BMP7, CCNF, CRK, DGKH, HELLS, DDX53, DSE, BAZ2B, COPS5, CNNM4, GRB10, RFFL, ITPKA, MLXIPL, MDFIC, GNG7, CASZ1, NGFR, CDC42, CHAF1B, DMRTA1, C2orf81, CDKN2A, HIC1, GK5, ERG28, INPP5K, CDC42SE1, CDT1, DAB2, B9D2, COMT, HINFP, EYA3, DCAKD, ATP5IF1, CACYBP, FLNA, SOX17, CDH1, SAR1B, ELOF1, DCK, COG3, FOXP1, BAZ1B, EZH2, FA2H, CHN1
Column: cb500018s_si_002.xls-Supplemental_Table_4-Unnamed_39
Caption: cb500018s_si_002.xls

Genes (86): CHD2, HLCS, CHAF1B, BMP7, CCT3, SH3PXD2B, CFTR, GRB10, CD276, BCL6B, BOC, DGKH, HINFP, BRWD1, EOMES, ELOF1, ETNK2, FOXP2, DCK, COG3, GTF2F2, CPT1A, ATXN1L, KCNH8, DMPK, FN1, E2F1, FOXC1, MAP3K1, ESRRB, CBX4, PAFAH1B1, HRAS, AOPEP, HES2, BAZ2B, IRAK2, EYA3, BAZ1B, DLG4, KANK2, BAD, DICER1, ESR1, DPF1, DMGDH, CNGA1, CDC42, MAPK1, CPEB1, CASZ1, DEGS2, CAMK2A, BRF2, DAB2, MYOCD, GRM3, DACH2, DMRTA1, FAM120B, CELSR3, CBFA2T2, SP3, MEF2C, CNIH2, CDK19, SATB2, CACYBP, CDKL1, RGPD5, CAND2, FGF19, COPS4, DOT1L, CNTN4, CDH1, COPS5, GNPTAB, ERRFI1, FOXQ1, DCAKD, NKX2-1, CALCOCO1, CRH, CDKN2C, SAMM50
Column: cb500018s_si_002.xls-Supplemental_Table_4-Unnamed_40
Caption: cb500018s_si_002.xls

Genes (79): COPS4, CNR1, DOT1L, HES4, CALCOCO1, HIC1, BRWD1, MLXIPL, CDKN2A, CHD2, EPAS1, CHD5, C2orf81, BOC, DICER1, CERK, FOXJ3, CBX1, GZF1, CNTN6, CPSF6, MAPK15, SIN3A, ESR1, RPH3AL, BLVRB, FOXC1, KCNIP3, PBRM1, E4F1, CPT1A, CCT4, CAMK2A, EOMES, CBFA2T2, GAS1, NAAA, HSPA8, CRHR1, ATXN3, FGFR3, GTF2H1, CDK2AP1, ESRRA, CRH, E2F1, BCL6B, SP8, BANP, BPGM, DUSP16, COPS5, KDR, BAZ2B, BMP6, CD34, MIEF1, DEGS2, CDC42, NLGN1, DCAKD, CDT1, DMPK, FZD4, ETV5, DPF1, DSE, HM13, CASZ1, CAMLG, DLL4, DCK, CDH1, CITED1, MAP4K5, SAR1B, FBN1, DLG4, GUCY2D
Column: cb500018s_si_002.xls-Supplemental_Table_4-Unnamed_41
Caption: cb500018s_si_002.xls

Genes (74): DLG4, FOXJ3, CCND3, CITED1, IGF1R, BRF2, DCK, CFTR, KCNQ1, EBF4, GLI3, FGF19, BRAF, DACH2, CD55, NRCAM, CAND2, BMP7, BAZ1B, CIB1, EPAS1, BATF3, RPL13A, MAPK1, SP9, DMPK, SIRT7, FOXC1, DPM3, MXI1, NACA, BCO1, DDX53, SPAM1, GUCY2D, DOT1L, GFI1, CDKN2A, COPS5, CRHR1, CBX1, HES6, E4F1, CDKL1, HINFP, AVPR1A, DUSP22, CBX4, ESRRB, CD47, SH3PXD2B, E2F1, CFDP1, C5, HDAC1, MAPK6, FOXL2, CALCOCO1, CNTNAP2, CRH, DIDO1, CDKN2C, PCNA, CNN2, EZH2, KSR1, HUS1, HAT1, CHD5, CRK, BMP6, CAMK2A, ERBB4, FLT3
Column: cb500018s_si_002.xls-Supplemental_Table_4-Unnamed_42
Caption: cb500018s_si_002.xls

Genes (81): RPL9, MAPK15, PIM2, DIDO1, CDC42, DMRTA1, EFNA5, E4F1, SP3, CAND2, MIEF1, KANK2, CNR1, NCOA6, FOXC1, CACYBP, P2RY2, CIRBP, CD2AP, CITED1, DOC2A, EGF, LPAR3, CD276, COL12A1, AZIN1, DNAH6, CERK, CHN1, CHD1L, GTF2F2, CRK, ID4, FOXJ3, DGKH, FOXL2, CASZ1, BMP7, HRAS, FOXQ1, SPTBN4, IGF1R, ERBB4, KEAP1, ETV5, DDX53, FBXO43, BRWD1, CDH1, EBF4, BRAF, CCNO, IRAK2, HDAC4, MAPK9, HDAC1, DMPK, BBS5, HSPA8, DCLRE1A, H2BC12, CFTR, DPM3, DSP, E2F1, BAZ1B, BLVRB, BRSK2, CDT1, MAK, COPS5, ERCC2, EEF2, FKBP4, MYOCD, FOXP1, CTHRC1, TBX1, CRHR1, CBX4, GLG1
Column: cb500018s_si_002.xls-Supplemental_Table_4-Unnamed_43
Caption: cb500018s_si_002.xls

Genes (79): FOXL2, DICER1, GTF2H1, CNTN4, CASZ1, NFIA, CHAF1B, DGKH, CBFA2T2, MAP3K1, CALCOCO1, CFTR, CITED1, HINFP, C5, EIF2AK1, BAZ2B, MARK2, FOXC1, NACA, EFNA5, DUSP15, PAFAH1B1, GLI3, ERCC3, H2AC21, FGF19, HDAC4, MAPK6, JAM3, BTD, BMP7, BRD4, ERCC2, FOXP1, BRF2, DMRTA1, CHST8, BAD, DCP2, CTHRC1, RPLP1, IPPK, FOXQ1, CBX4, IGF1R, DOT1L, FOXP2, EDC3, FUZ, MAK, LEF1, ELANE, CIB1, DPF1, PCLAF, HUS1, IGFBP5, CLK1, COL2A1, PRIM1, CDC42, CDH1, CHPT1, CHD2, CD34, SPAM1, FLT3, DST, STX7, CYP26B1, TCF7, CRK, CDK2AP1, BRAF, EGF, EBF4, DLL4, DTX2
Column: cb500018s_si_002.xls-Supplemental_Table_4-Unnamed_44
Caption: cb500018s_si_002.xls

Genes (79): CNTNAP2, CDKL1, ERCC6, TCF7L1, FOXP1, CACNA1D, CAMK2A, ID4, EGR2, MAPK9, FGFR3, ENPP1, CHD1L, TEAD2, PSMA3, HDAC1, MATK, IRAK2, MAP3K19, FZD4, CLK2, CBFA2T2, BANP, CBX4, CIRBP, EHD1, CYTH1, TIMM22, CHD2, DAB2, CYP26B1, FOXJ3, CRYM, CDK2AP1, EGF, FOXQ1, CD47, ITPR2, BRF2, KCNJ2, CD55, CATSPERZ, LEF1, EEF2, HLCS, CTHRC1, DPF1, SPTBN4, MAP3K1, GRB10, FUBP1, DMPK, BRWD1, BRD4, BOD1, CAND2, CHD5, DUSP15, RPN1, DPM3, FOXC1, CIB1, EIF2AK4, HOXD10, DUSP16, ERCC3, CDKN2A, CBX1, MDFIC, E2F1, INPP5K, NCOR2, COL9A3, GFI1, DICER1, PAX6, CDC42, BLVRB, HDAC9
Column: cb500018s_si_002.xls-Supplemental_Table_4-Unnamed_45
Caption: cb500018s_si_002.xls

Genes (81): CLTC, NEK11, ESR1, DIDO1, FZD4, FOXL2, ENTPD5, CD59, CIB4, EGR2, CAND2, HOXD13, EHD1, ELANE, NEDD4L, BRD4, HDAC4, GAS1, DUSP15, CYTH1, DAB2, CHD2, MARK2, E4F1, EGF, CBX1, CHD5, COPS5, E2F1, RPS15, DUSP16, KANK2, CBX4, CITED1, ERCC6, EIF2AK1, DNAH6, CCNO, TERF2, DMPK, PBX1, STX7, IGFBP5, PSMA4, EGR3, ELOVL5, MAP4K5, CRH, GLI3, LCP1, DUSP22, CNIH2, ERG28, CDKN2A, COL2A1, CACYBP, LEMD3, HM13, DSP, C5, CDC42, CASZ1, BRWD1, FOXQ1, DNAJB12, FOXJ3, DICER1, FLNA, CDKN2C, BAZ1B, HELLS, TFAP2A, BRF2, UBB, MEF2C, CIRBP, ITSN1, GZF1, ITPKA, CHPT1, CDH1
Column: cb500018s_si_002.xls-Supplemental_Table_4-Unnamed_46
Caption: cb500018s_si_002.xls

Genes (83): GLI3, NEK5, CDT1, GTF2F2, MAPK1, PDE5A, CIB1, BRSK2, KCNH8, CRK, PRAME, BAZ2B, CHST2, EPHA4, PSMB2, TGFBR1, CFP, HINFP, TFAP2A, CNR1, TIMM22, NKAP, DNAJC14, RPS18, LHPP, CSGALNACT1, CBX4, CNN2, CDC42, CIRBP, ID4, EBF4, CDKN2A, ELL, INPP5K, MATK, HRAS, BRWD1, DUSP22, DAOA, ESR1, CAPRIN1, DMRTA1, DACH2, DUSP16, DAB2, LRP5, CLEC7A, GRB10, FOXP1, DST, CALCOCO1, EGF, DLG4, CHD5, EGR2, DTX2, GFI1, FZD4, FOXL2, C2orf81, COL9A3, CLK1, E4F1, HES2, CABLES1, DNAH6, ELANE, CDH1, KCNIP3, UBC, CALCB, EPHA3, DICER1, GAS7, ESRRA, CLK2, MLXIPL, HAT1, ENPP1, EIF2AK4, EIF3E, KDR
Column: cb500018s_si_002.xls-Supplemental_Table_4-Unnamed_47
Caption: cb500018s_si_002.xls

Genes (86): CNR1, CHAF1B, NEK7, CLTC, CD34, CDH1, CRH, EPHA7, MAFA, CFTR, PLXNA3, KANK2, EEF2, ENPP1, RPS23, C5, CCNO, GRM3, CDK2AP1, EPHA4, HOXD10, HDAC1, EIF2AK1, CITED1, BRWD1, CDKN2A, E2F1, EOMES, LEF1, EIF3J, CASZ1, ELL, BTD, DUSP22, FOXP1, USH1C, GTF2F2, FOXQ1, CRYM, CLSTN2, DLG4, KDR, HIC1, MDFIC, C2orf81, CXCR5, DIXDC1, EGF, UBB, EGR2, EGR3, CACYBP, DPF1, GLI3, NKX2-1, MXI1, CLK2, CAND2, CDT1, MAPK15, PSMD4, FOXP2, GTF2H1, ESRRB, GDF5, GGN, IRAK2, ESRRA, CLK1, CNTN4, CHST8, MAD1L1, EBF4, HYAL2, DNAJC19, PRMT2, VAMP8, CALCOCO1, TGIF1, BCL6B, ELOF1, CIRBP, EPHA5, DICER1, DST, CDC42SE1
Column: cb500018s_si_002.xls-Supplemental_Table_4-Unnamed_48
Caption: cb500018s_si_002.xls

Genes (83): GUCY1A2, RPS24, JAM3, CHAF1B, ERBB4, POFUT3, CALCOCO1, PAWR, ELOF1, CYP1A1, E2F1, CDKN2A, CAMK2A, CASZ1, EGR2, EEF2, CATSPERB, HINFP, CACYBP, BMP6, CADM2, CDT1, PSME2, CHD1L, CNDP2, EIF2AK1, UBC, DIXDC1, CTHRC1, KCNIP3, VAPA, MEX3B, C5, RBBP8, USH1G, GTF2H1, EIF2AK4, DOT1L, LINGO1, GZF1, EOMES, EPHA3, DNAJC22, ESRRB, FOXP2, MAP3K1, MAPK6, CBFA2T2, DUSP15, CLK1, EIF5B, PMP22, CNGA1, EPAS1, CDC42, HOXD13, EGR3, CLK2, EIF3E, MYOCD, MAPK15, COG3, DLG4, EPHA5, E4F1, TLE1, EHD1, COPS5, MCM6, GFI1, HDAC4, PASK, GGNBP2, CNN2, FZD4, GTF2F2, DAB2, ID4, ETV6, CNTN4, KLC3, EFNA5, CITED1
Column: cb500018s_si_002.xls-Supplemental_Table_4-Unnamed_49
Caption: cb500018s_si_002.xls

Genes (77): EIF2AK1, CDH1, EPHA4, GLI3, EGR3, ETV6, POU3F2, MORC3, REST, ELL, FZD4, CLEC7A, MAP3K1, MAPK9, DUSP16, EHD1, MLXIPL, HSPA8, BMP7, EGF, EYA3, GLG1, ERCC6, EIF2AK4, GUCY1A2, CDT1, CAMLG, CTSC, PDGFRA, VPS4A, DLG4, CFP, RPS7, ENPP1, HRAS, HDAC1, EPAS1, PBXIP1, LEF1, CBFA2T2, CHD2, CELSR3, DAB2, EPHA7, DOT1L, CAND2, ILF2, CLK2, DACH2, EXOC4, CNDP2, CDK2AP1, CALCOCO1, CACYBP, TLE4, CNR1, HAT1, CBX4, E4F1, HDAC9, EOMES, CHD5, COL2A1, MDFIC, KATNA1, RAD21L1, VAMP8, KSR1, MCM6, NACA, DLL4, GAS1, CPEB1, CBX1, GTF2H1, EIF3J, WNT1
Column: cb500018s_si_002.xls-Supplemental_Table_4-Unnamed_50
Caption: cb500018s_si_002.xls

Genes (77): CDKN2A, CBX4, EBF4, ELOVL5, NCBP2, EPHA5, CNGA1, CCNO, CHPT1, YAP1, MEF2C, TRERF1, ERRFI1, CXCR5, PDK1, ERBB4, EPHB4, CPSF6, CNR1, SAMM50, MAK, MAPK15, COG3, EIF5B, USF3, VAPA, MGLL, HELLS, EPHA4, MUC20, DPM3, HYAL2, DMRTA1, ELL, CAMK2A, GCHFR, CALCOCO1, EYA3, HUS1, CNTN4, DICER1, EZH2, GAS1, CHD5, RBBP8, DUSP22, DUSP16, CERK, BRAF, MNT, ELOF1, COMT, EPAS1, MARK2, INPP5K, ENTPD5, EIF2AK4, PCGF6, CASZ1, CCNF, EIF2AK1, RXRA, CCDC80, GTF2F2, CCND3, EGR2, HDAC1, HDAC4, CHAF1B, GLRX2, CRK, POU4F1, MAPK1, CIB1, GLI3, DOT1L, FGF19
Column: cb500018s_si_002.xls-Supplemental_Table_4-Unnamed_51
Caption: cb500018s_si_002.xls

Genes (77): EOMES, FLNA, CRP, CHD1L, EZH2, SAR1B, MATK, HES2, HDAC4, DUSP22, CRHR1, ENPP1, GFI1, FAM120B, DLG4, EPHA7, SIN3A, PTK2, NCOR2, MDFIC, CDT1, EPHA4, BRD4, GNPTAB, PER1, JAG1, E4F1, EDC3, PDK2, CCNG1, EIF2AK1, COL2A1, ERBB4, CPEB1, EFNA5, ESR1, ID4, CITED1, DSP, ELOF1, CRYM, EPRS1, COMT, DUSP16, COPS4, MYOCD, CCND3, RBL2, CHST2, CCNF, CYP1A1, GLI3, CBX4, MAP3K1, HINFP, CHD2, TRIM24, MLXIPL, CDC42, EIF5B, MEF2C, ERCC2, NEK11, VPS4A, GPM6A, COPS5, CAMK2A, GTF2H1, EIF2AK4, LHPP, ELL, DPF1, CIRBP, CAND2, DISP1, CFC1, ELANE
Column: cb500018s_si_002.xls-Supplemental_Table_4-Unnamed_52
Caption: cb500018s_si_002.xls

Genes (75): SCARB2, EOMES, CRK, CRYM, ILF2, CAPRIN1, DUSP22, CPSF6, PKIG, GLG1, CHAF1B, GPM6A, FAM120B, COMT, ENTPD5, COPS5, EPAS1, MDFIC, CYP26B1, ERCC3, HOXD10, EXOC4, PTK7, ELL, GUCY1A2, EFNA5, FOXJ3, MAFA, CDK2AP1, MEF2C, ERBB4, EGF, CD34, MPZL1, DIXDC1, NEDD4L, ENPP1, DACH2, COX5A, RFC2, EPHB4, CHN1, CHST8, ERCC2, CCNG1, CCNO, DTX2, MXI1, NEK7, IGFBP5, EPHA7, UHRF1, DLL4, HINFP, FNDC1, DAB2, COQ3, ELOF1, MYOCD, NAE1, CAND2, EIF2AK4, HIC1, CHD5, PIM2, NEK11, EIF5B, BRF2, CITED1, KLF13, GSN, SOX17, MAP3K19, HDAC9, GNA11
Column: cb500018s_si_002.xls-Supplemental_Table_4-Unnamed_53
Caption: cb500018s_si_002.xls

Genes (80): RAPGEF4, GAPVD1, CDC42, MAPK6, CRABP1, MEX3B, CRP, ENTPD5, CIRBP, EPHA4, E2F1, TBX6, HDAC1, NKAP, CASZ1, CRK, HOXD13, DACH2, FOXJ3, CD34, CHRNA2, NCOA6, GSX2, EFNA5, PML, EGR2, MLXIPL, CHN1, CCNO, INPP5K, CRYM, EPHA3, EPRS1, CAPRIN1, GLI3, HOXD10, EOMES, CSGALNACT1, LEF1, CTHRC1, CITED1, CD2AP, CPT1A, EPHB4, EPAS1, BRWD1, HINFP, MTMR4, DAB2, PASK, CLK2, CPEB1, CHD1L, CDKN2A, ERCC2, SEC63, MAP4K5, CRH, MYOCD, HELLS, GNPNAT1, ENPP1, EGF, NEK11, CHD2, RFC3, DMRTA1, ERCC3, PINK1, YAP1, NEK5, DLG4, ELANE, ERCC6, ERBB4, CIB1, FUBP1, DAZAP1, EZH2, GPSM2
Column: cb500018s_si_002.xls-Supplemental_Table_4-Unnamed_54
Caption: cb500018s_si_002.xls

Genes (73): CBFA2T2, ERBB4, MEF2C, EPHA3, EGR2, PDE6G, CSGALNACT1, NACA, DPF1, HDAC9, MAPK1, CHD5, DCAKD, COPS5, ERCC2, HOXD13, CNDP2, DICER1, NEFL, POU4F1, DNAJC19, ZZZ3, GFI1, HRAS, CDT1, GZF1, MXI1, MUC20, CDH1, KANK2, CYP26B1, NKX2-1, FBN1, RFC4, GSX2, CD34, CRP, HDAC4, E4F1, ESR1, CRADD, EPHA4, ESCO1, EIF2AK1, CDC42, REST, GAS1, CITED1, CRHR1, CPSF6, ERCC3, EGF, GRB10, NEK7, PKN3, LRP5, JAG1, FUBP1, C2orf81, EPAS1, ERCC6, SIL1, CCNYL1, EGR3, MORC3, TCF4, HES2, CASZ1, DUSP15, CYP1A1, ELL, EPHA7, DGCR6
Column: cb500018s_si_002.xls-Supplemental_Table_4-Unnamed_55
Caption: cb500018s_si_002.xls

Genes (77): CDK2AP1, CLK1, TFDP2, PDGFRA, EPHA5, PLK4, EGR2, ESR1, HDAC1, GFI1, CSGALNACT1, DUSP22, DUSP16, HINFP, RPS6KA2, CLEC7A, CBFA2T2, COPS5, ELANE, CD47, HSPA8, HIC1, ESCO2, DAB2, ERCC2, DICER1, CRYM, C5, CPEB1, MUC20, COMT, CHN1, ERBB4, CDKL1, NT5C2, PRAME, HYAL2, EIF2AK4, ERCC3, NR3C1, CFTR, CHPT1, MYOCD, CBX1, DCK, DLG4, CRH, HMX3, CYP1A1, HRAS, ESRRA, EPHA4, NCOR2, MGLL, KCNIP3, CRP, CYP4F12, EPHA3, NGFR, SMURF1, MAFA, PAWR, ERCC6, EPHB4, CD276, DOC2A, FGD4, CDC42, CYP26B1, KLF13, GRM3, RYK, GLI3, CTSC, MAPK15, EIF3E, EBF4
Column: cb500018s_si_002.xls-Supplemental_Table_4-Unnamed_56
Caption: cb500018s_si_002.xls

Genes (75): PICK1, DDX53, DPF1, DERL1, ESRRA, GPBP1L1, DUSP22, MITF, ERCC3, HOXD10, DISP1, NEK11, COQ3, HDAC4, HUS1, CLTC, DICER1, EPHA7, ERCC6, ID4, NEDD4L, CBX1, PRMT2, NR3C2, PRKAG2, CRHR1, MAML2, CBX4, LEF1, HOXD13, ETNK2, ESRRB, ENTPD5, GRB10, SIN3A, SNX16, GZF1, ENPP1, PBXIP1, NUPR1, E2F1, CIB1, HINFP, ESR1, MAPK6, SEMA6A, CDH1, CD59, CPEB1, CACYBP, ELANE, CYP20A1, GLI3, DLL4, DACH2, ELL, EGF, CRYM, HMX3, CYP4F12, ERBB4, CDKN2A, COPS5, ERCC2, PASK, CLK2, TLE1, FGF19, EPHA5, NACA, CHAF1B, CITED1, EPHA4, CD34, HYAL2
Column: cb500018s_si_002.xls-Supplemental_Table_4-Unnamed_57
Caption: cb500018s_si_002.xls

Genes (79): HYAL2, DIXDC1, HSPA8, SLC2A8, PCGF6, EPHB4, CDKN2C, MLXIPL, HOXD13, CDT1, CBX4, DGKH, LRP5, CLK1, CYP26B1, EGR2, COPS5, SFRP1, ETNK2, CNIH1, NEK7, EPHA4, ILF2, DAGLB, NCOR2, E4F1, CPEB1, IGF1R, CPSF6, PAFAH1B1, MAPK9, MAPK1, MAPK15, NGFR, ETV5, DISP1, ESRRB, ENTPD5, ENPP1, CALCOCO1, GPBP1L1, HAT1, CNN2, GSX2, PRMT5, HDAC9, CDKN2A, ESRRA, PRKCG, ERCC2, OXCT1, HOXA6, CRH, NKAP, ETV6, CRK, CDC42, TLE4, EPHA7, EZH2, FGFR3, DAZAP1, CCND3, CHD1L, ERCC3, CITED1, DCAKD, ESR1, CD55, PDGFRA, PIM2, DMRTA1, ID4, EPHA5, DSC3, CTHRC1, SNX6, ELOF1, ERCC6
Column: cb500018s_si_002.xls-Supplemental_Table_4-Unnamed_58
Caption: cb500018s_si_002.xls

Genes (78): CYP26B1, CDC42, CAMK2A, ELL, ETV5, SMC5, EOMES, HDAC1, GSX2, FASTKD5, EPHA7, CRHR1, CDC42SE1, PDGFA, CCNG1, HOXD10, MAFA, PINK1, CNDP2, DHRS7B, ILF2, ENTPD5, SFRP2, INPP5K, CRYM, DCK, MARK2, PASK, TNFRSF10A, CNIH2, DLL4, ETNK2, ERCC6, EBF4, CPSF6, CCND3, PER1, FLNA, SNX8, PDK1, MDFIC, EPHA4, NEDD4L, DPF1, MNT, EYA3, CLK2, GTF2B, PRKG1, DGKH, ERCC3, RASD1, EEF2, CERK, COG3, ESRRB, IGF1R, HRAS, NKX2-1, CHD5, DLG4, ID4, P2RX4, DCAKD, HUS1, CFC1, HIP1, CYP4F12, ESRRA, ESR1, EPHB4, DSP, CTHRC1, HES4, EPRS1, PLAAT3, CSGALNACT1, CENPA
Column: cb500018s_si_002.xls-Supplemental_Table_4-Unnamed_59
Caption: cb500018s_si_002.xls

Genes (78): ILF2, COL2A1, ETNK2, MED30, EGF, ESR1, COMT, CRK, PAFAH1B1, MXD1, EZH2, EPRS1, PRKG2, GTF2B, MAML2, PDE6G, PDGFRA, ERCC6, DST, GTF2F2, MATK, DUSP22, CDH1, ESRRA, EPAS1, EPHA5, CCNO, CIB1, HDAC4, FLT3, DMPK, DIAPH1, CNR1, CYP4F12, DLL4, EPHA4, HOXD13, JAG1, PLAGL1, COPS5, DEGS2, DCLRE1A, E2F1, IGF1R, MEF2C, PKIG, HYAL2, SYCE1L, HES6, DCK, ESRRB, DAGLB, CHAF1B, EYA3, DICER1, FGFR3, CFDP1, CPAP, ESCO1, FGD4, TP53BP2, PASK, INPP5K, SRP54, ELOF1, CYP1A1, PKN3, CCNG1, NKAP, ERBB4, HRAS, CAND2, DAB2, CRYM, RBBP8, PDK2, SLIT2, ETV6
Column: cb500018s_si_002.xls-Supplemental_Table_4-Unnamed_60
Caption: cb500018s_si_002.xls

Genes (77): E4F1, DCP2, INPP5K, EGR2, CAPRIN1, CCNYL1, SPOCK1, CYP26B1, DCK, DLG4, EPHA7, DACH2, ERCC2, ESR1, TRERF1, CDKN2A, KLF13, DAB2, GTF2H1, DIDO1, CCNO, FICD, MXI1, PTK2, E2F1, ESCO2, DNAJC19, EYA3, PAH, NEK11, GTF2F2, ESRRB, MEF2C, EPHA5, PATL2, PGF, SRP72, CHAF1B, CITED1, PFKFB1, EPRS1, FGFR3, CRYM, COPS5, ERBB4, DDX53, ESRRA, HYAL2, FAM120B, FUZ, REST, HINFP, TFDP2, EOMES, DMGDH, PML, ID4, CYP4F12, HRAS, ETV6, CHD1L, KDR, FGD4, DUSP16, PLK4, CFTR, MLXIPL, DNAJB12, HDAC9, CNTN6, CSGALNACT1, CPEB1, IGFBP5, MAP3K1, NKX2-1, PDGFRA, JAG1
Column: cb500018s_si_002.xls-Supplemental_Table_4-Unnamed_61
Caption: cb500018s_si_002.xls

Genes (73): EZH2, DICER1, E4F1, HIP1, ESRRA, NEK5, CYP1A1, DNAJC14, DCP2, MXI1, MAPK1, ERCC2, CPSF6, PICK1, DSC3, DUSP22, JAG1, LEF1, TSC22D3, EPAS1, CHST2, INPP5K, TCF4, POU4F1, DGKH, ESRRB, FOXJ3, CASZ1, MYOCD, CNTNAP2, CHD5, FAR2, KLF13, PASK, ELL, MITF, ERCC3, PFKFB3, GTF2H1, ERBB4, CRHR1, IGF1R, CELSR3, ERCC6, FIGN, STX12, PML, TIPIN, CPEB1, DMRTA1, GTF2IRD2B, PTK7, FGFR3, FLT3, EFNA5, CCNYL1, ETV6, EPHA7, DMPK, PHLPP1, CHD1L, CDKN2C, PCNA, EIF2AK1, FZD4, HELLS, EYA3, CD276, PAWR, RXRA, DACH2, DAB2, COMT
Column: cb500018s_si_002.xls-Supplemental_Table_4-Unnamed_62
Caption: cb500018s_si_002.xls

Genes (80): FKBP4, CERK, KLF13, GTF3C2, ESCO1, E2F1, EGF, DCAKD, LRP5, FGD4, MRTFA, PATL2, CD55, ESRRB, PIM2, DNAJC19, ETV6, IGFBP5, ERRFI1, CPT1A, COPS5, LOX, HES2, CHPT1, PPP4R1, CHST8, EIF2AK4, FAM120B, NEK7, GTF2IRD2B, DEF8, DPF1, EZH2, PRKAG2, ILF2, ERCC6, DHRS7B, ERCC2, KDR, CHD5, STX7, ELOF1, LEF1, CD276, CRK, DICER1, NAE1, CDT1, TCF7L1, DNAH6, DIXDC1, FUBP1, PDGFA, DSP, GAPVD1, ERCC3, MYOCD, KANK2, HMX3, CNTNAP3, RABEP2, DLG4, EPHA5, PIK3R2, ERBB4, EYA3, EBF4, SALL4, TPX2, FNDC1, FLT3, DPM3, FUT1, DIDO1, CBFA2T2, UBA2, DACH2, PRAME, PBXIP1, MDFIC
Column: cb500018s_si_002.xls-Supplemental_Table_4-Unnamed_63
Caption: cb500018s_si_002.xls

Genes (80): PML, TESC, ADGRL2, CD34, CRYM, TTYH1, FBXL14, ESR1, KCNIP3, DNAJC22, PRMT2, FOXJ3, EYA3, TFAP2A, MAFA, FOXC1, FGFR3, INPP5K, FLT3, DGKH, DLL4, CBX1, NT5C2, ERCC6, GAS1, DYNC2LI1, ETNK2, ERRFI1, DIXDC1, CHMP6, LRP5, CFP, LEF1, MED30, PCGF6, DSC3, DCK, PDGFRA, EGR2, PIM2, EZH2, GTF3C2, NCOA6, HRAS, EOMES, KLF13, RAF1, EGF, PAWR, CITED1, UIMC1, FAM120B, DCAKD, EIF3E, JAG1, CFC1, ETV5, PINK1, HIC1, CHST2, CPEB1, ESCO2, E4F1, NACA, FNDC1, MLXIPL, DPM3, CDC42, POFUT3, DICER1, ERBB4, GFM1, PRKCG, DST, GZF1, CRABP1, DMRTA1, ERCC3, SATB1, CSGALNACT1
Column: cb500018s_si_002.xls-Supplemental_Table_4-Unnamed_64
Caption: cb500018s_si_002.xls

Genes (80): TGFBRAP1, FAM120B, FOXJ3, PKN3, HDAC1, EGR3, CDH1, DICER1, DEGS2, DST, GFI1, ETNK2, GNA11, TGIF1, MEF2C, NCOR2, PINK1, ROR2, PRMT5, CFTR, EPAS1, FBXL2, MAML2, CPSF6, DLG4, FUBP1, OAS1, CIRBP, MYO6, DSE, ERRFI1, CBX4, LRP5, E2F1, IQGAP1, ID4, FUT3, PBXIP1, PRKAG2, EGF, CYP26B1, DSP, ERCC5, DPF1, CCNQ, UBB, DOT1L, PRKG1, EYA3, DMGDH, EEF2, HINFP, JAG1, CIB1, CHAF1B, CNN2, CDC42, PER1, ERCC2, KCNQ1, ESR1, PDK1, EGR2, DAB2, SATB2, FOXC1, NLGN1, EIF3J, CRADD, DACH2, FLT3, LEF1, KDR, FGFR3, GZF1, DCLRE1A, EZH2, DCK, MAFA, DMRTA1
Column: cb500018s_si_002.xls-Supplemental_Table_4-Unnamed_65
Caption: cb500018s_si_002.xls

Genes (80): DCLRE1A, PRNP, EXOC4, ERCC6, CHAF1B, EPHA5, DIDO1, DCAKD, CRH, DPF1, PLK4, LAMC3, HDAC1, E4F1, DLL4, DCP2, CNNM4, PKIG, SFPQ, GK5, FOXL2, GAR1, CDH1, FICD, FUT8, EIF5B, IGFBP5, FBXL5, KLF13, FUBP1, EHD1, GIT2, NR3C1, ERCC3, MAPK1, MAP3K1, ELL, GNB5, EIF1, EZH2, MYOCD, HDAC4, MAFA, LRP5, DMPK, PASK, PCGF6, CDKN2A, PRKCG, ITPR2, NEDD4L, RPS6KA2, GLI3, CITED1, FGFR3, DPM3, TIMM22, KEAP1, CHD2, HRAS, KANK2, MITF, PDK2, PKN3, EGR3, TNIK, DACH2, ESR1, DUSP16, DAB2, UBC, FGD4, FAM120B, E2F1, RASD1, KDR, MAML2, FOXJ3, PRKG2, CCND3
Column: cb500018s_si_002.xls-Supplemental_Table_4-Unnamed_66
Caption: cb500018s_si_002.xls

Genes (76): ENPP1, TLK1, ENTPD5, EFNA5, DLL4, PML, DICER1, GFI1, HDAC9, GLG1, CSGALNACT1, EZH2, CHD1L, PER1, MAP3K1, GNPNAT1, EXOC4, YEATS4, GPHN, LEF1, EGF, MAML2, PLK4, HSPA8, MAPK9, KLF13, LCP1, FOXP1, DACH2, ERBB4, TRIOBP, DMRTA1, FOXL2, GALNT11, FIGN, CRHR1, GFM1, RYK, E4F1, FBXO25, FBXL14, PCYT1A, ESR1, FUBP1, CDKN2A, NR3C2, PTK2, CNDP2, MAPK1, SFRP1, PSMA3, IREB2, CDKN2C, DNAH6, KCNIP3, CKAP5, NKAP, HDAC4, ERCC6, FOXJ3, CCNG1, DCP2, MRTFA, PFKFB1, JAG1, EIF2AK1, RBBP8, FGFR3, DUSP22, MAFA, NACA, DCK, CNR1, FICD, CHD5, DSP
Column: cb500018s_si_002.xls-Supplemental_Table_4-Unnamed_67
Caption: cb500018s_si_002.xls

Genes (77): PGF, CCNO, GEMIN4, DCLRE1A, PXN, ERCC2, CRK, EPHA4, FBXO43, ESRRA, REST, NCOA6, GTF2F2, PDGFRA, FOXP1, GNPTAB, HDAC9, LEF1, EIF2AK4, DPF1, JAM3, DLG4, FBXL2, CDKN2C, ESR1, E2F1, GLI3, PTPRJ, FIGN, PRKAG2, DST, LRP5, FUBP1, MAPK1, FBN1, GNA11, HUS1, MEF2C, PSMA4, CIRBP, COMT, CDT1, FKBP4, SGK3, FICD, PKIG, FOXQ1, DTX2, MLXIPL, DMPK, EGF, DICER1, EOMES, NUP210, FLT3, CYP1A1, GFI1, NKX2-1, HELLS, CHN1, POU4F1, MDFIC, EZH2, CNTN4, MAP3K1, CLEC7A, EBF4, TMCO6, EGR2, JAG1, SFRP2, DIDO1, GCNT2, PPP4R1, GFM1, MAML2, GPBP1L1
Column: cb500018s_si_002.xls-Supplemental_Table_4-Unnamed_68
Caption: cb500018s_si_002.xls

Genes (80): FGD4, PASK, DLL4, MED30, CTHRC1, PXN, MITF, SIN3A, GLRX2, PRAME, GSX2, CFP, JAM3, GCNT2, GNB5, EGR2, DLG4, FNDC1, FKBP4, EDC3, PML, DIDO1, EPAS1, GPHN, PDK1, CCNYL1, XPOT, FBN1, KCNJ11, ERCC3, GUCY2D, DPM3, OXCT1, LRP5, RXRA, STK32B, FLT3, NFIA, PICK1, CHRNA2, FLNA, HELLS, GLI3, MAPK1, DUSP22, FBXO9, FOXQ1, E4F1, RAF1, GGT7, COPS5, DMRTA1, FBXL5, EPHB4, HES2, GCHFR, CNTN6, ESRRA, EFNA5, CLTC, MAPK15, HYAL2, CDT1, PRKCG, LFNG, GFI1, EIF3E, PSMB2, CITED1, MAFA, MYO6, EEF2, MDFIC, MAP3K1, DCP2, EHD1, EIF5B, CYP4F12, FUBP1, ESRRB
Column: cb500018s_si_002.xls-Supplemental_Table_4-Unnamed_69
Caption: cb500018s_si_002.xls

Genes (75): KDR, CNN2, GTF2H1, CNTNAP2, FBXW2, MAPK15, DLL4, P2RX4, GLI3, POU4F1, KCNQ1, PML, EIF5B, CLK1, RAC1, MYOCD, MAFA, GFI1, CIB1, DICER1, SIRT7, LRP5, EGF, EBF4, ERBB4, EHD1, PDK2, GK5, HES4, PRMT2, STK32C, MAPK1, FLT3, EPHA5, HELLS, PRKG1, ELANE, ESRRB, GSX2, FZD4, PATL2, SALL4, PSMD4, GPBP1L1, EGR3, YWHAE, CPEB1, DMRTA1, MDFIC, MOSPD3, ETV6, GTF2B, MEF2C, ENOX1, DSE, CXCR5, CHAF1B, GNG7, MED30, FOXC1, ERCC6, FGF19, FGD4, HES2, RPS6KA2, NKX2-1, CD276, FBXO25, GNPNAT1, DUSP15, DACH2, MAML2, DPF1, E2F1, ID4
Column: cb500018s_si_002.xls-Supplemental_Table_4-Unnamed_70
Caption: cb500018s_si_002.xls

Genes (75): E2F1, DCAKD, FOXC1, EGR2, DSC3, KDR, SMARCA2, MRAS, DUSP16, GBP1, PRAME, CNTN4, CLK2, PRKG2, HADHA, ETV5, POU3F2, EPHA7, GPSM2, NPAT, GNPTAB, PSME2, CYP26B1, HES6, PAWR, LEF1, IGF1R, RAF1, MAML2, FGF19, GFM1, PRMT5, CHD2, MAPK1, ZFYVE9, HES4, GLI3, PFKFB1, NACA, GTF2B, GNMT, FBXW5, MEF2C, MAP3K1, CPSF6, MITF, ERCC2, MED30, GTF2F2, MDFIC, GSX2, COL12A1, HLCS, FOXJ3, STK40, CD34, EIF2AK1, FBXO43, RYK, E4F1, ESR1, GPBP1L1, ELL, DIDO1, DPF1, CITED1, SATB1, EGR3, EYA3, DMRTA1, GGT7, FGFR3, EGF, ENPP1, P2RY1
Column: cb500018s_si_002.xls-Supplemental_Table_4-Unnamed_71
Caption: cb500018s_si_002.xls

Genes (77): DUSP22, MITF, HRAS, EIF2AK1, RASD1, EPHA3, EBF4, CHD5, ESRRA, EZH2, DMGDH, HSPA4, IGFBP5, HES6, MRTFA, ERBB4, CD55, MATN1, COL2A1, DCK, EGR2, SNX6, EGR3, FLNA, LEMD3, E4F1, FOXJ3, GBP1, PBXIP1, RGMB, GRB10, CNN2, MYH3, DAB2, SATB2, CPT1A, KEAP1, P4HB, GTF2H1, GTF2F2, MAPK1, CNTNAP2, PTK2, DPF1, FGD4, ENAH, CLEC7A, STYK1, SGK3, ELOF1, GTF2B, EYA3, FGFR3, E2F1, EIF2AK4, EPAS1, NR3C1, MAP3K1, GPHN, FOXL2, GFM1, FBXO9, DST, GNPNAT1, RBBP8, PTPA, EOMES, GLI3, PRMT2, NCBP2, HIC1, MED30, MEF2C, MLXIPL, PFKFB3, GSX2, ERCC6
Column: cb500018s_si_002.xls-Supplemental_Table_4-Unnamed_72
Caption: cb500018s_si_002.xls

Genes (78): E2F1, INPP5K, EIF2AK4, E4F1, GNPNAT1, CRYM, CLTC, ENPP1, ELANE, DTNB, EPHA3, NCOA6, HUS1, MRTFA, DEF8, HSPA6, GTF2H1, MYOCD, RBL2, EPHA4, MXI1, COL9A3, GNPTAB, GTF2IRD2B, PRMT2, GTF2F2, PRMT5, FOXP1, LCP1, FLT3, PAX6, DPM3, GFM1, EOMES, EIF5B, MAPK1, GSX2, PIK3R2, HDAC1, COG3, EBF4, PAFAH1B1, COG1, FLNA, PTK7, MLXIPL, EZH2, TGFBR1, SFPQ, ROR2, FOXL2, GPBP1L1, MITF, LGALS3, CHN1, EFNA5, MEF2C, GTF2B, ERCC2, DCLRE1A, FBXW2, EIF1, PXN, CDC42, EIF3E, MDFIC, DMRTA1, RBBP8, SOX17, ESRRB, GK5, FAM120B, HIC1, FGFR3, ESCO1, PCGF6, HINFP, MBNL1
Column: cb500018s_si_002.xls-Supplemental_Table_4-Unnamed_73
Caption: cb500018s_si_002.xls

Genes (83): EPAS1, FOXP1, CDH1, COL12A1, MLXIPL, ERRFI1, DSC3, MRTFA, MEF2C, ELL, EBF4, EDC3, CNIH1, MITF, HSPA8, GNA11, PBX1, ESCO2, COL2A1, FUZ, TLK1, CRABP1, GTF2H1, EIF3J, LTA4H, MYOCD, PDGFA, GTF2IRD2B, GOT2, MYO6, DERL1, EOMES, EEF2, SFRP1, FICD, EPHA5, DCP2, EIF3E, GSX2, PRNP, DTX2, MED30, DPF1, CSGALNACT1, FBXW5, HINFP, IDH3A, HIC1, PIM2, GPBP1L1, FAM120B, RABEP2, EGF, E4F1, GK5, SOX7, ERAP2, RAF1, PAH, HDAC1, REST, CIRBP, RPS6KA2, EIF2AK1, GTF3C2, MXI1, GTF2B, FLT3, MDFIC, RFC2, GTF2F2, ENOX1, NFIA, ETV5, IQGAP1, NCOA6, HADHA, FOXQ1, FOXJ3, RASD1, LEF1, HIP1, EPRS1
Column: cb500018s_si_002.xls-Supplemental_Table_4-Unnamed_74
Caption: cb500018s_si_002.xls

Paper: PMC4076021 (part 2 of 6)
